Gene lists read by software from the paper's tables and supplementary files (Rummagene). Names were converted to human gene symbols, whatever the organism studied; row order is not kept.

Genes (16): MET, PRP4K, CLMP, CFAP251, ATP5PB, EXOSC1, DHCR24, DMTN, PRKAA2, CALY, EFHD2, SLC25A12, RDH12, EPHX4, LPCAT4, RAD21
Column: cancers-14-01750.nxml--Gene_Symbol
Caption: splicing is activated in both MCF-7 BC cells and glioma tumors (Figure 4b and **Table 1**)  Gene transcripts with activated LSS in breast cancer cells and gliomasATP5F1CALYCLMPDHCR24EFHD2EPB49EPHX4EXOSC1LPCAT4METPRKAA2PRPF4BRAD21RDH12SLC25A12WDR66

Paper: PMC8996931
